Gene lists read by software from the paper's tables and supplementary files (Rummagene). Names were converted to human gene symbols, whatever the organism studied; row order is not kept.

Genes (9): ADCY1 ADCY2 ADCY3 ADCY4 ADCY5 ADCY6 ADCY7 ADCY8 ADCY9
Column: v1.xml-Table_1-Unnamed_0

Paper: PMC12584607
